Paper: PMC5546852
Source: Rummagene, which extracts columns of genes from supplementary tables. Genes are given as human symbols even where the study used another organism, and not in the table's order.

Column: jc.2016-3429.nxml--Gene
Caption: for variants in MODY genes previously associated with type 2 diabetes are shown in **Table 4**  Replication of Previously Reported Type 2 Diabetes–Associated MODY Genetic Variants for Association With Diabetes Incidence in the DPPGCKHNF1AHNF1BHNF4ANEUROD1PDX1
Genes (6): HNF4A, HNF1B, PDX1, GCK, NEUROD1, HNF1A
